Paper: PMC10686124
Source: Rummagene, which extracts columns of genes from supplementary tables. Genes are given as human symbols even where the study used another organism, and not in the table's order.

Column: CAI2-2-376-s002.xlsx-TableS1-TableS1_The_DEGs_in_GSE165407
Caption: genes with |log 2 FC| larger than 1.5 and p < 0.001 (Supporting Information: **Table S1**)  Supporting information  Click here for additional data file
Genes (107): ACAN ACKR2 ADGRB2 AMPH ANGPT1 ANXA3 APLP1 AQP1 ATP6V1C2 BEGAIN C1QTNF12 C3orf70 C8orf88 CA6 CACHD1 CEACAM6 CFAP20DC CH25H CLDN3 CLDN7 CLUL1 COL14A1 COL21A1 COL2A1 CXCL17 CYB5A DEFB1 DEFB4B DHCR24 DRAXIN ECRG4 EGFLAM ELF3 ELOVL2 ENPP2 EPHA7 EPPK1 EYA1 EYA4 FASN FBN2 FGFR2 FOXL2 GAS2 GNAO1 GPR160 HAS2 HEY1 HID1 HMGA2 HOXA11 HOXA13 IGDCC4 ITM2C KLK5 KLK6 KRT19 KRT7 LHX2 LIPH MDFI MLLT11 MMP11 MMP16 MMP3 MSMB MUC1 MYO5C NCAM1 NLRP2 NPTX2 NRCAM PCOLCE PDE7B PDZK1IP1 POF1B POPDC3 PRPH PRR4 PTGFR RAB17 RAB25 REEP6 REG1A RIBC2 RSPO4 S100A7 S100A9 S100P SCG2 SCN4B SCNN1A SCNN1B SERPINE2 SNAI2 SOBP STK32A THSD7A TMEM184A TMPRSS13 TMT1B TMTC1 TP73 TRIM9 TRPA1 TWIST1 USH1C

Column: CAI2-2-376-s002.xlsx-TableS2-TableS2_The_co-expression_DEGs_in_both_GSE76275_and_TCGA
Caption: genes with |log 2 FC| larger than 1.5 and p < 0.001 (Supporting Information: **Table S1**)  Supporting information  Click here for additional data file
Genes (111): ABAT ACADSB ACOX2 ADAMTS15 AFF3 AGR2 AGR3 AGTR1 ANKRD30A ANXA9 AR ART3 B3GNT5 BBOX1 BCAS1 BCL11A BMPR1B CA12 CDCA7 CEACAM5 CEACAM6 CLSTN2 CPB1 CRYAB CT83 CYP4Z1 DACH1 DIO1 DNAJC12 DNALI1 DSC3 DSG3 DYNLRB2 ELF5 EN1 ERBB4 ESR1 FABP7 FDCSP FERMT1 FOXA1 FOXC1 FSIP1 FZD9 GABRP GATA3 GFRA1 GREB1 GSTM3 HORMAD1 IGF2BP3 INPP4B KCNJ3 KCNK5 KCNQ4 KLK5 KRT5 KRT6A KRT6B LIN7A MAPT MLPH MMP12 MMP7 NAT1 NEK5 NRTN PDZK1 PGBD5 PGR PPP1R14C PROM1 PRR15 PSAT1 PTX3 RAB30 RARRES1 RBM24 ROPN1 ROPN1B SCGB1D2 SCGB2A2 SCN7A SCUBE2 SERPINB5 SHC4 SIDT1 SLC16A6 SLC27A2 SLC34A2 SLC44A4 SLC7A2 SLITRK6 SOX11 SOX8 STC2 SYBU SYT1 SYT17 SYTL5 TBC1D9 TFF1 TFF3 THSD4 TMEM150C TPRG1 TRIM29 UGT8 VGLL1 ZIC1 ZNF552

Column: CAI2-2-376-s002.xlsx-TableS4-TableS4_DEGs_between_the_KLK5_low_and_KLK5_high_groups
Caption: genes with |log 2 FC| larger than 1.5 and p < 0.001 (Supporting Information: **Table S1**)  Supporting information  Click here for additional data file
Genes (504): A2ML1 AADACL3 ABCA13 ABCB5 ACP7 ACTG2 ACTL6B ACVR1C ADGRD2 ADH4 AGBL1 AGTR2 AK5 AKAP19 ALPP ALX4 AMELX AMER3 ANGPTL7 ANKRD1 ANTXRL ANXA8 ANXA8L1 APCDD1L APOA2 APOC3 APOH ARHGAP36 ART3 ASCL1 B3GALT1 BARX1 BBOX1 BNC1 BPI BTN1A1 C10orf90 C11orf86 C1QL2 C1QL4 C1orf94 C4BPA C6orf15 CA6 CACNG6 CALML3 CAMKV CAPN11 CAPN6 CAPZA3 CARD18 CARTPT CCKBR CD177 CDH12 CDH19 CDH22 CDH7 CDK5R2 CEACAM16 CELF3 CERS3 CGA CHGA CHGB CHI3L1 CHODL CHRDL2 CHRM3 CHRNA9 CHST9 CKM CLCA4 CLDN10 CLDN11 CLDN19 CLDN6 CLEC4G CLXN CMTM5 CNN1 CNTNAP3 CNTNAP3B COL11A2 COL17A1 COL9A1 COL9A3 CPB1 CPLX2 CRABP1 CRB2 CRCT1 CSF3 CSMD3 CSN1S1 CSN2 CSN3 CSRP3 CST11 CST5 CST9 CST9L CT83 CWH43 CX3CL1 CXCL2 CYP1A1 CYP2A6 CYP2F1 DCD DCDC2C DCT DEFB1 DEFB108B DLX6 DMRT1 DNER DPP6 DSC1 DSC3 DSG1 DSG3 ECRG4 EDAR EDN3 EIF4E1B ELF5 EMILIN3 EN1 EPHB1 ESX1 ETV3L F9 FAM107A FAM135B FAM181A FAM3D FAT2 FBN3 FCRLB FDCSP FEZF2 FGF21 FGF4 FGFBP1 FGG FMO2 FTHL17 FTMT GABRA4 GABRG2 GABRP GAGE2A GAGE2B GAGE8 GATA4 GC GFAP GFRA3 GLB1L3 GLYAT GMNC GNAT3 GNG13 GPR12 GPR139 GPR149 GPR26 GPR87 GRIA2 GRIA4 GSTA1 GSTM5 H4C3 HAO1 HAP1 HAS3 HEPACAM HPSE2 HRCT1 HS3ST4 HSD17B13 HTN1 HTR2A IAPP ID4 IGF2BP3 IL17B IL19 IL33 IL34 INSM1 INSYN2A INSYN2B IRX1 ITIH2 ITPRID1 IVL JCHAIN JPH2 KCNC1 KCNG1 KCNH5 KCNH6 KCNH8 KCNIP2 KCNJ16 KCNJ3 KCNMB1 KCNS1 KIT KLHL13 KLHL34 KLK10 KLK8 KPRP KRT1 KRT14 KRT15 KRT16 KRT17 KRT34 KRT5 KRT6A KRT6B KRT74 KRT75 KRT77 KRT78 KRT79 KRT81 KRT83 KRT9 KRTAP1-1 KRTAP2-3 KRTDAP KY LALBA LAMB3 LBX1 LCE1B LCE1C LCE2A LCE3D LCN8 LEFTY2 LEMD1 LEP LGALS14 LGALS7 LGALS7B LGR6 LHFPL7 LIN28A LIN28B LIPK LOC100653049 LOC102723475 LORICRIN LOXL4 LPO LRRC3B LRRC53 LRTM2 LY6D LYVE1 MAGEA1 MAGEA4 MAGEB18 MAGEB4 MALRD1 MFGE8 MGAM2 MIA MMP10 MMP20 MMP7 MMRN1 MOG MRGPRX3 MRGPRX4 MUC2 MUC7 MYF6 MYH11 MYH2 MYL1 MYL2 MYL7 MYLK MYOG MYT1 NCAN NCCRP1 NCMAP NDST4 NELL1 NEUROG2 NGFR NIPAL4 NKX1-2 NKX2-5 NLRP10 NMRK2 NPM2 NPY2R NPY4R NPY4R2 NRG1 NRG2 NSG1 NSG2 NTF4 OCA2 OLAH OPRK1 OPRPN OR10A3 OR2L13 OR2L3 OR52E6 OR5AU1 OR7A5 OR7C1 OSR1 OSTN OTOP1 OVCH2 OXTR PAK3 PAK5 PAMR1 PCARE PCSK1 PCSK2 PDE1C PENK PEX5L PHF24 PHYHIP PI3 PIK3C2G PKHD1L1 PLA2G4E PLCZ1 PLD5 PLIN4 PLSCR5 PNLDC1 PNLIPRP3 PNMA6E PNMA8C PNPLA5 POLR2F POTEC POU3F3 POU3F4 PPP1R14A PPP1R14C PPP1R3A PRDM13 PRSS33 PSAPL1 PSG4 PTCHD1 PTGS2 PTH2 PTN PTPRZ1 PTX3 PVALB QRFPR R3HDML RAET1L RASGEF1C RBP4 RERGL RFX6 RGR RLBP1 RNASE7 RNF186 RNF222 ROPN1 ROPN1B RPE65 RTBDN RUNDC3A S100A2 SAA2 SAA4 SAMD5 SBK2 SBSN SCARA5 SCEL SCGB1A1 SCN2B SCN3A SCN5A SCRG1 SELENOV SERPINA6 SERPINB12 SERPINB13 SERPINB3 SERPINB4 SERPINB5 SERTM1 SEZ6 SEZ6L SFRP1 SHC4 SLC15A1 SLC18A3 SLC22A11 SLC22A12 SLC22A24 SLC26A3 SLC26A9 SLC27A6 SLC2A12 SLC39A12 SLC4A10 SLC5A12 SLC6A2 SLC7A14 SLC7A3 SLCO1A2 SLCO1B3-SLCO1B7 SLIT1 SMR3A SMR3B SMYD1 SNAP25 SNORC SOSTDC1 SOX14 SOX8 SPACA7 SPANXB1 SPHKAP SPINK4 SPMIP8 SPOCK3 SPRR1B SPRR2A SPRR2D SPRR2G SSTR5 SSX1 STAB2 STAC STAC2 STATH STPG4 SULT1C3 SVOP SYNM SYNPO2L SYP SYT13 SYT4 SYT8 TAC1 TAFA3 TCEAL2 TCEAL5 TCHHL1 TDRD12 TENM2 TERB2 TEX19 TGM5 TMEM145 TP53AIP1 TP63 TPPP2 TRH TRIM29 TRIM43 TRPM6 TRPM8 TSLP TTYH1 TUBA3C TUNAR UBE2U UCN3 UGT2B4 UGT8 UNC13A VEGFD VGLL1 VRTN WIF1 XAGE2 XIRP2 XKR7 ZFP42 ZFY ZG16 ZNF488 ZP4

Column: CAI2-2-376-s002.xlsx-TableS5-Table_S5_The_co-expression_gene_associated_with_KLK5_expression
Caption: genes with |log 2 FC| larger than 1.5 and p < 0.001 (Supporting Information: **Table S1**)  Supporting information  Click here for additional data file
Genes (1367): A2M A2ML1 AAGAB ABCA13 ABCC8 ABCG1 ACADSB ACE2 ACOT9 ACP7 ACSL4 ACTA2 ACTB ACTBL2 ACTG2 ACTN1 ACTN4 ADAMTS1 ADAMTS3 ADAMTS9 ADAMTSL4 ADARB1 ADGRA3 ADGRD2 ADGRF1 ADGRG3 ADORA2B ADTRP AFF3 AGGF1 AGPAT4 AGR2 AGR3 AHDC1 AIF1L AKAP19 AKR1E2 AKR7A3 ALDH1A3 ALDH3A1 ALK ALKAL2 ALS2CL ALX4 AMACR AMOTL1 AMY1A ANGPTL7 ANKEF1 ANKRA2 ANKRD1 ANKRD35 ANKRD42 ANKRD45 ANKRD53 ANKRD6 ANKS6 ANTXRL ANXA1 ANXA3 ANXA8 ANXA8L1 ANXA9 APBA1 APBB2 APCDD1 APCDD1L APLF APP AQP1 AQP5 AR ARAP3 ARF3 ARHGAP22 ARHGAP23 ARHGAP27 ARHGEF33 ARHGEF4 ARHGEF9 ARID5A ARL4A ARL4C ARSG ARSI ARSL ART3 ASB12 ASB2 ASS1 ASTN1 ATF3 ATL2 ATP10B ATP13A5 ATP6V1C2 ATP8B1 B3GAT1 B3GNT3 B3GNT5 B3GNT7 BACE2 BACH2 BAG2 BAIAP2L2 BARX1 BATF3 BAZ2A BBOX1 BBS4 BCAS1 BCDIN3D BCL11A BCL11B BCL2L10 BEND7 BHLHE41 BLTP3B BMP2 BMP6 BNC1 BOC BPI BTG3 C10orf90 C11orf86 C17orf58 C18orf32 C1QL2 C1QL4 C1QTNF1 C1QTNF4 C1R C1orf116 C1orf94 C22orf23 C2CD4D C4BPA C5AR2 C5orf46 C6orf15 C8orf58 C9orf152 CA12 CA13 CA3 CA6 CACHD1 CACNA2D2 CADM3 CALB2 CALD1 CALML3 CAMKV CANT1 CAPN5 CAPN6 CAPZA3 CAV2 CAVIN1 CAVIN3 CCDC102A CCDC125 CCDC170 CCDC50 CCDC8 CCDC82 CCDC9B CCKBR CCL28 CCN1 CCN2 CCN6 CCNA1 CCNB1IP1 CCND3 CCNJL CCNY CD164L2 CD46 CD58 CD79B CD82 CDC42EP1 CDC42EP5 CDCA7 CDH19 CDH22 CDH3 CDH4 CDHR1 CDK17 CDK2AP1 CDK6 CDKN1C CDYL2 CEBPB CERS2 CERS3 CERS6 CFAP61 CFI CFTR CGB7 CHI3L1 CHI3L2 CHIC2 CHODL CHRDL2 CHRFAM7A CHRM1 CHRM3 CHRNA7 CHST2 CHST3 CHST4 CHST9 CIB2 CLCA4 CLCN4 CLDN1 CLDN10 CLDN11 CLDN16 CLDN19 CLDN23 CLDN8 CLEC2L CLEC4F CLIP2 CLIP4 CLTRN CLXN CMBL CMTM5 CMTM7 CNGA1 CNGB1 CNKSR2 CNN1 CNN2 CNNM1 CNTNAP3 COG2 COL11A2 COL17A1 COL18A1 COL23A1 COL26A1 COL4A3 COL7A1 COL9A3 COMMD10 COMMD2 COPZ1 COQ5 COQ7 COTL1 COX6C CPA4 CPAMD8 CPNE2 CPNE8 CRABP1 CRB2 CREB5 CRHR1 CRISPLD1 CRLF1 CRNKL1 CRYAB CSDC2 CSRP1 CSRP2 CSTB CT83 CTSV CTTNBP2NL CUBN CWH43 CX3CL1 CXCL1 CXCL16 CXCL2 CXCL3 CXCL5 CXCL6 CXorf49B CYB561D2 CYB5R2 CYP11A1 CYP27C1 CYP39A1 CYP7B1 CYRIA CYYR1 DAB2IP DACT2 DCHS2 DCLK2 DCPH1 DCT DCTN4 DEFB1 DEGS2 DENND2B DEPP1 DES DEUP1 DLK2 DLL1 DLX5 DLX6 DMD DMKN DMRT1 DNAJC12 DNAJC14 DNAL1 DNALI1 DNER DNM3 DOK5 DPF3 DPP6 DPYSL2 DRAXIN DRD2 DSC1 DSC2 DSC3 DSG1 DSG3 DTX1 DUOX2 DUOXA1 DUOXA2 DUSP22 DUSP7 DUSP9 DYNC1I1 DYNLRB2 DZIP1 EAF1 EARS2 ECRG4 EDAR EDN1 EDN2 EDN3 EFNA4 EFNA5 EFNB1 EFNB3 EFS EGFR EGR1 EGR2 ELAC1 ELF5 ELN EMILIN3 EMP1 EN1 ENPP1 ENPP6 ENTREP1 EOGT EPHA2 EPHB1 EPHB3 EPHB6 ERBB4 ERGIC1 ERI2 ERICH5 ERRFI1 ESR1 ESYT3 ETFBKMT ETS2 ETV3L ETV4 ETV5 ETV6 EVA1A EVC2 EXOC6 FABP5 FABP7 FAM107A FAM120A FAM120AOS FAM124A FAM151B FAM171A1 FAM174B FAM180A FAM181A FAM181B FAM20A FAM20C FAM234B FAM3D FAM89A FAT1 FAT2 FBL FBLIM1 FBLN2 FBLN5 FBN3 FBP1 FBXO10 FBXO17 FBXO32 FDCSP FERMT1 FETUB FFAR2 FGF1 FGF11 FGF17 FGF2 FGF9 FGFBP1 FGFBP2 FHL3 FHOD3 FLNA FMNL2 FMO2 FNDC4 FNIP1 FOLR1 FOSL1 FOXA1 FOXC1 FOXC2 FOXF2 FOXL1 FOXQ1 FRMD5 FRMD8 FSCN1 FSIP1 FTMT FUOM FUT3 FXYD5 FXYD6 FYN FZD7 FZD9 GABBR2 GABRE GABRP GAL GALNT7 GAS1 GATA3 GATA6 GBGT1 GCNT2 GDF5 GFAP GFM2 GFRA3 GIN1 GJB3 GJB4 GJB5 GJB6 GLB1L3 GLI1 GLIPR1 GLIPR2 GLIS1 GLP1R GLS GLYATL2 GNAL GNG7 GNRH1 GPM6B GPR12 GPR153 GPR156 GPR160 GPR161 GPR17 GPR3 GPR55 GPR87 GPRC5B GPRIN2 GPX7 GRAMD2A GRAMD2B GRHL3 GRIA4 GRIN2A GRM6 GSDMC GSE1 GSN GSTA1 GSTP1 GYPC HACD1 HACD3 HAP1 HAPLN3 HAPLN4 HAS3 HEBP2 HEPH HEPHL1 HID1 HIF3A HLA-DOB HLF HORMAD1 HOXA1 HOXA2 HOXA3 HOXA4 HOXA5 HPSE2 HR HRCT1 HRK HS3ST4 HSD17B2 HSDL2 HSPA9 HSPB2 HTR2A HYCC1 ICAM2 ICAM5 ID4 IFFO2 IFI16 IFNAR2 IFNE IFRD1 IGF2BP2 IGFBP3 IGFL1 IGSF10 IL17B IL17RD IL1R2 IL22RA1 IL22RA2 IL27RA IL34 IL36R IL6 INAVA INPP1 INPP5J INSYN2B INTS6L IRX1 IRX4 ISM1 ITGA10 ITGB4 ITGB8 ITM2C ITPRID1 ITPRIP ITPRIPL1 IVD IVL JCHAIN JKAMP JOSD1 JPH2 JRKL KANK1 KANK4 KAT6B KATNA1 KBTBD12 KCNC4 KCND1 KCNE1 KCNE5 KCNG1 KCNH8 KCNJ11 KCNJ16 KCNJ3 KCNK17 KCNK5 KCNMB1 KCNN4 KCNQ4 KCNS1 KCTD14 KCTD6 KHDRBS3 KIAA1614 KIAA1755 KICS2 KIF19 KIF3B KIFBP KIFC3 KIT KLF11 KLF14 KLF5 KLF6 KLHL13 KLHL21 KLHL29 KLHL34 KLK1 KLK10 KLK11 KLK13 KLK14 KLK5 KLK6 KLK7 KLK8 KLK9 KRT14 KRT15 KRT16 KRT17 KRT23 KRT5 KRT6A KRT6B KRT6C KRT7 KRT74 KRT75 KRT77 KRT79 KRT81 KRT83 KRT86 KRT9 KRTAP1-1 KY L1CAM L3MBTL4 LAD1 LAMA1 LAMB3 LAMC2 LAMC3 LAMP3 LANCL3 LARP4 LARP6 LBH LBR LCAT LCMT2 LCN10 LCN2 LCTL LDHB LEFTY2 LEMD1 LEO1 LGALS7 LGALS7B LGALSL LGR6 LIF LIMK1 LIMK2 LIMS2 LINGO2 LIPG LIPK LIX1L LMNA LMO4 LMOD1 LOXL4 LPCAT2 LPIN1 LPO LRBA LRFN2 LRFN5 LRIG3 LRRC46 LRTOMT LY6D LYN LYNX1 LYPD5 LYSMD4 LZTS1 MACIR MAFF MAGEB4 MAGED4 MAGED4B MAGEE2 MAL MALL MAMDC2 MAML2 MAMLD1 MAP2 MAP3K6 MAP4K4 MAP7D3 MAPK4 MASP1 MATN4 MCAM MCCC2 MCF2L2 MCTP2 MDFI MEAK7 MEIS2 MELTF MET MFAP1 MFAP2 MFGE8 MGAT4A MIA MICAL3 MICALL1 MID1 MLIP MLPH MMP20 MMP3 MMP7 MOB3B MOG MPZ MPZL1 MPZL2 MRAP2 MRAS MRGPRF MRGPRX3 MRTFA MSI2 MSL3 MSLN MSN MT1M MT1X MTHFD1L MTMR2 MTMR8 MUC15 MUC16 MYB MYH11 MYL12A MYL7 MYL9 MYLK MYLK4 MYO1E MYO1H MYOM3 MYOZ1 NABP1 NCCRP1 NCK2 NCMAP NCOA7 NCS1 NDEL1 NDRG2 NECAB1 NECAB3 NECAP1 NECTIN1 NECTIN4 NEFM NES NEURL3 NFIB NFIL3 NGF NGFR NHERF1 NHSL1 NIPAL4 NKX2-5 NMB NMI NMT2 NNMT NOD1 NOTCH1 NPAS4 NPC2 NPM2 NPR2 NPR3 NPY2R NR2E1 NRG1 NRG2 NRN1 NRTN NSF NSG1 NT5DC2 NTF4 NTRK3 NUCB2 NUDT11 NUDT12 NWD1 NXN OBP2B OCA2 OLAH OLFM2 OLFM4 OPRK1 OPRPN OR10A3 OR2L13 OR7A5 OR7C1 OSR1 OVCH2 OXCT2 OXGR1 OXTR P3H2 P4HTM PABPC4L PACRG PADI2 PAIP2 PAK3 PAK5 PALM2AKAP2 PAM PAMR1 PAPSS1 PAQR8 PCARE PCBP3 PCBP4 PCDH8 PCDHB9 PCSK1N PCSK9 PCYT1B PDE1C PDE9A PDGFA PDGFRA PDIK1L PDLIM4 PDLIM7 PDXK PELI1 PERP PGBD5 PGPEP1L PHC2 PHGDH PHYHIP PHYHIPL PI3 PIERCE1 PIGX PIK3C2G PIM1 PIWIL4 PKDREJ PKHD1 PKP1 PLA2G12A PLA2G4A PLAGL1 PLB1 PLCD1 PLCD4 PLCG2 PLD1 PLEKHA4 PLEKHF1 PLEKHF2 PLEKHG1 PLEKHG2 PLEKHG4B PLOD1 PLP1 PLS3 PLSCR3 PLXNA1 PM20D2 PML PNMA3 PNMA6A PNMA8B PNRC1 POLR1E POU2AF1 POU2AF3 POU4F1 POU5F1 PPARA PPARGC1A PPL PPM1F PPP1CB PPP1R13L PPP1R14A PPP1R14C PPP1R15A PPP1R1B PRDX3 PRELP PRG2 PRICKLE1 PRKAG1 PRKCA PRKD3 PRKX PRLR PRMT2 PRMT2IP PRNP PROM1 PROS1 PROX1 PRR15 PRRG1 PRRT3 PRRX2 PRSS12 PRSS16 PRSS3 PRSS33 PRTFDC1 PSAT1 PSORS1C2 PTCH1 PTCH2 PTCHD1 PTGFR PTGS2 PTK7 PTN PTP4A2 PTPN14 PTPRZ1 PTX3 PUM3 PXDC1 QKI QNG1 QRFPR QTMAN RAB12 RAB19 RAB26 RAB3A RAB3IL1 RAB5B RAB6B RABEP1 RAD17 RAD50 RAD51AP2 RAD51B RAET1G RAET1L RALGAPA1 RAP2B RARB RARRES1 RASAL1 RASGEF1C RASGRF1 RASL12 RASSF9 RBM17 RBM38 RBM47 RBMS1 RCAN1 RCN1 RELN RERG RERGL RET REXO2 RFLNA RGMA RGN RGR RGS2 RGS20 RGS22 RGS6 RHCG RIC3 RIMS3 RIN3 RIPK4 RLBP1 RMND1 RNASE7 RND3 RNF103 RNF112 RNF122 RNF144A RNF145 RNF175 RNF182 RNF186 RNF217 RNF222 ROBO3 ROPN1 ROPN1B RP1L1 RPE65 RPS27A RPS7 RRAD RRAS2 RSPO1 RSPO4 RSU1 RUBCNL RUNDC1 RUNX3 RUSC2 RYR1 RYR3 S100A1 S100A10 S100A11 S100A2 S100A3 S100B S1PR2 S1PR5 SAA1 SAA2 SAA4 SACK1B SAMD15 SAMD5 SAR1B SAV1 SBSN SCEL SCHIP1 SCN2A SCN3B SCN5A SCPEP1 SCRG1 SDC3 SDK2 SEC14L4 SEC16A SEPHS2 SEPSECS SERPINB5 SERPINE2 SERPINF2 SERPING1 SERPINH1 SFRP1 SFT2D2 SGCE SGK1 SH3PXD2B SH3RF2 SH3TC2 SHC4 SHF SHTN1 SIDT1 SIRPA SKI SLC10A3 SLC12A4 SLC15A1 SLC15A2 SLC16A11 SLC16A6 SLC1A2 SLC22A16 SLC22A5 SLC25A27 SLC25A37 SLC26A9 SLC27A2 SLC27A6 SLC28A3 SLC2A12 SLC2A9 SLC34A2 SLC35F3 SLC39A12 SLC39A2 SLC39A6 SLC39A9 SLC41A3 SLC43A3 SLC44A4 SLC4A3 SLC5A1 SLC60A1 SLC6A14 SLC6A15 SLC6A16 SLC6A2 SLC7A14 SLC7A3 SLC7A8 SLC9A6 SLCO1A2 SLPI SMAGP SMCO4 SMIM14 SMIM24 SMO SMOC1 SMOX SMTN SMYD1 SNAI1 SNAI2 SNORC SNX32 SOBP SOCS5 SOD3 SORD SOSTDC1 SOX10 SOX15 SOX6 SOX7 SOX8 SOX9 SPACDR SPDEF SPEG SPG11 SPHK1 SPHKAP SPMAP2 SPMIP8 SPNS2 SPON2 SPRY2 SPSB1 SRF SRMS SRPX SRSF12 ST3GAL6 ST8SIA1 ST8SIA2 STAC STAC2 STARD10 STEAP3 STK38 STON1 STOX2 STX19 SUN2 SVIL SVOPL SYBU SYCE1L SYDE1 SYN2 SYNDIG1L SYNM SYT15 SYT8 TACR1 TACSTD2 TAFA3 TAFA4 TAGLN TANK TAPT1 TAS1R1 TAX1BP3 TBC1D1 TBC1D9 TBPL1 TBX19 TCEAL2 TCEAL9 TCF7 TCF7L1 TCF7L2 TEAD2 TEAD3 TENM2 TES TF TFAP2C TFCP2L1 TFEB TFF3 TGFA TGFB1I1 TGM1 TGM5 THAP6 THSD4 TIAM2 TIGD2 TINAGL1 TLCD3B TLE3 TLE4 TLR9 TM4SF1 TMBIM6 TMCC2 TMEFF1 TMEM100 TMEM108 TMEM117 TMEM123 TMEM139 TMEM144 TMEM145 TMEM158 TMEM192 TMEM200C TMEM217 TMEM220 TMEM237 TMEM268 TMEM39B TMEM40 TMEM43 TMEM62 TMEM71 TMIE TMOD1 TMPRSS12 TMPRSS13 TMPRSS5 TMSB15B TNC TNFRSF10D TNFRSF12A TNFRSF21 TNNI2 TNNT2 TNS4 TP53BP2 TP53I3 TP53INP1 TP63 TPM2 TPPP2 TRAPPC13 TRDMT1 TREX2 TRIM2 TRIM29 TRIM47 TRIP10 TRPM6 TRPM8 TRPV4 TRPV6 TSLP TSPAN13 TSPAN2 TSPAN33 TSPAN6 TTC22 TTC23 TTC36 TTC7A TTC8 TTLL4 TTYH1 TUBA8 TUBB2B TUBB6 TWIST2 UBASH3B UBE2E2 UBE2E3 UBXN2A UCN2 UGCG UGP2 UGT8 ULBP3 UNC13D USB1 USP44 USP6NL VANGL2 VASN VGLL1 VIM VIT VSIR VSNL1 VTCN1 VXN WDR86 WFDC1 WIF1 WNT10A WNT5B WNT6 WTIP WWP1 WWTR1 XBP1 XDH YAP1 YBX1 YBX3 YPEL4 ZBTB42 ZC4H2 ZCCHC18 ZFP36L2 ZFP57 ZFTA ZIC1 ZIC4 ZMYND10 ZMYND15 ZMYND8 ZNF24 ZNF454 ZNF462 ZNF469 ZNF488 ZNF521 ZNF667 ZNF711 ZSWIM4 ZYX

Column: CAI2-2-376-s002.xlsx-TableS6-TableS6_The_overlapping_genes_between_significantly_correlated_genes_and_significantly_different_genes
Caption: genes with |log 2 FC| larger than 1.5 and p < 0.001 (Supporting Information: **Table S1**)  Supporting information  Click here for additional data file
Genes (231): A2ML1 ABCA13 ACTG2 AKAP19 ALX4 ANGPTL7 ANKRD1 ANTXRL ANXA8 APCDD1L ART3 BARX1 BBOX1 BNC1 BPI C10orf90 C11orf86 C1QL2 C1QL4 C1orf94 C4BPA C6orf15 CA6 CALML3 CAMKV CAPN6 CAPZA3 CCKBR CDH19 CDH22 CHI3L1 CHODL CHRDL2 CHRM3 CHST9 CLCA4 CLDN10 CLDN11 CLDN19 CLXN CMTM5 CNN1 CNTNAP3 COL11A2 COL17A1 COL9A3 CRABP1 CRB2 CWH43 CX3CL1 CXCL2 DCT DEFB1 DLX6 DMRT1 DNER DPP6 DSC1 DSC3 DSG1 DSG3 EDAR EDN3 ELF5 EMILIN3 EN1 EPHB1 ETV3L FAM107A FAM181A FAM3D FAT2 FBN3 FGFBP1 FMO2 FTMT GABRP GFAP GFRA3 GLB1L3 GPR12 GPR87 GRIA4 GSTA1 HAP1 HAS3 HPSE2 HRCT1 HS3ST4 HTR2A ID4 IL17B IL34 IRX1 IVL JPH2 KCNG1 KCNH8 KCNJ16 KCNJ3 KCNMB1 KCNS1 KIT KLHL13 KLHL34 KLK10 KLK8 KRT14 KRT15 KRT16 KRT17 KRT5 KRT6A KRT6B KRT74 KRT75 KRT77 KRT79 KRT81 KRT83 KRT9 KRTAP1-1 KY LAMB3 LEFTY2 LEMD1 LGALS7 LGALS7B LGR6 LIPK LOXL4 LPO LY6D MAGEB4 MFGE8 MIA MMP20 MMP7 MOG MRGPRX3 MYH11 MYL7 MYLK NCCRP1 NGFR NIPAL4 NKX2-5 NPM2 NPY2R NRG1 NRG2 NTF4 OCA2 OLAH OPRK1 OR10A3 OR2L13 OR7A5 OR7C1 OSR1 OVCH2 OXTR PAK3 PAMR1 PDE1C PHYHIP PI3 PIK3C2G PPP1R14A PPP1R14C PRSS33 PTCHD1 PTGS2 PTN PTPRZ1 PTX3 QRFPR RAET1L RASGEF1C RERGL RGR RLBP1 RNASE7 RNF186 RNF222 ROPN1 ROPN1B RPE65 S100A2 SAA2 SAA4 SAMD5 SBSN SCEL SCN5A SCRG1 SERPINB5 SFRP1 SHC4 SLC15A1 SLC26A9 SLC27A6 SLC2A12 SLC39A12 SLC6A2 SLC7A14 SLC7A3 SLCO1A2 SMYD1 SOSTDC1 SOX8 SPHKAP SPMIP8 STAC STAC2 SYNM SYT8 TCEAL2 TGM5 TMEM145 TP63 TPPP2 TRIM29 TRPM6 TRPM8 TSLP TTYH1 UGT8 VGLL1 WIF1 ZNF488

Column: CAI2-2-376-s002.xlsx-TableS7-Unnamed_1
Caption: genes with |log 2 FC| larger than 1.5 and p < 0.001 (Supporting Information: **Table S1**)  Supporting information  Click here for additional data file
Genes (10): DSG1 DSG3 GFAP IVL KRT14 KRT16 KRT17 KRT5 KRT6A KRT6B
